Gene lists read by software from the paper's tables and supplementary files (Rummagene). Names were converted to human gene symbols, whatever the organism studied; row order is not kept.

Genes (22): CHRDL1 CHST6 COL8A2 CYP4V2 DCN FOXE3 GJA8 KERA KRT12 KRT3 LCAT MAF PIKFYVE PITX2 PRDM5 SLC4A11 TACSTD2 TCF4 TGFBI UBIAD1 ZEB1 ZNF469
Column: Data_Sheet_1.XLSX-Supplementary_Data_1-Gene
Caption: the remaining 2313 variants in our IED cohort had no evidence of CD-related pathogenicity (**Supplementary Data 1**)  Click here for additional data file

Paper: PMC8012530
